Paper: PMC10888789
Gene lists read by software from the paper's tables and supplementary files (Rummagene). Names were converted to human gene symbols, whatever the organism studied; row order is not kept.

Column: media-1.xlsx-Sheet1-Protein
Genes (5): PINK1, SOD1, GBA1, LRRK2, OGDH
